Paper: PMC2711087 (part 2 of 2)
Source: Rummagene, which extracts columns of genes from supplementary tables. Genes are given as human symbols even where the study used another organism, and not in the table's order.

Column: 1471-213X-9-36-S6.xls-J-Unnamed_1
Genes (2314): APP, BICC1, PLOD2, SYNE2, ADGRG2, ST7L, ALDH7A1, MSH3, SLC9A5, LIMS1, TRAF6, QRSL1, YTHDC2, TSPAN8, PHYHIPL, ROBO3, ALS2, LAMTOR2, SYTL3, CALM1, KCTD12, AGO4, GNG8, CEP85, SSBP3, USP40, BCL2L11, BNIP2, RIOX2, CASKIN2, GPT2, RAP2A, ARID3A, FRK, XIAP, MDN1, SCARB2, DPYSL5, LMO4, ABCB8, MARCKS, ZFP36, ARPC4, ATIC, KRIT1, ZFP36L1, LDOC1, NECTIN3, MAP4K4, PPP6R3, LHFPL3, TUBB4B, SRF, RNF122, CDH11, ZNF423, SMARCA2, ANKIB1, LYL1, RAD51B, RGS10, TRIP12, UTRN, PCDHB3, METAP2, FADS2, SFRP1, LRRCC1, ENC1, IMMT, ANKRD27, NHLH1, GNGT2, RUNX1, MFAP3, CERK, AP3M1, EPM2AIP1, LXN, UTP6, SPCS3, FBXO30, TBL2, LCLAT1, RRS1, TIMP2, HOXD1, DCN, EDEM3, NIPA1, GNG3, CWC27, ZMYND8, ZMIZ1, EXOC5, EGFL6, WASHC3, SOCS6, COL6A2, MOSPD2, GALNT5, PARP9, PHF14, IL5, USP14, TMEM18, GTPBP2, TRIM32, SCARF2, OSR1, TNK2, ITGA6, DYNC1LI1, OSBPL5, CORIN, PCDHGB1, SLC20A1, ID2, ZFPM1, SPON2, NCK2, ACOT9, HACE1, PIGX, OGFOD1, SMARCE1, VASH1, PLSCR4, IFITM1, GDF2, CRMP1, STOX2, CILK1, NASP, PTN, FKBP14, RAB33A, EDA2R, SLC19A3, FGFR3, EXOG, VAV3, FGFRL1, STARD7, EXOSC10, CFH, THBS3, TXNDC17, ST8SIA2, SOAT1, RAB4B, BAMBI, PLAC9, ATAD2, SLC35D2, WWTR1, PIAS1, OPRK1, FRYL, ATXN7L1, SERTAD4, B3GNT5, RNF38, NCAM1, ARL2BP, AGTR2, ATXN2L, SHANK3, ANKFY1, RAP2B, ERGIC2, MYLK, MICAL2, PEA15, RAP1GDS1, GJA1, PSMA1, DONSON, STAM, CDC42EP1, SLC35B4, SNRNP70, PTH, LPAR4, OXR1, PTK2B, MRE11, DCUN1D1, SMAD9, LBR, UBAP2L, ANKRD28, DNER, ADD3, HERC4, PLCB1, SYNJ2BP, VPS54, ATG16L2, NRP2, BRMS1L, WRN, PRKCB, DYNLT3, H6PD, CELSR1, GJC1, USP12, FANCB, SETD7, ZNF462, SDHC, ZC3H7B, WDR70, HVCN1, TRIM59, DNAJC5, FEN1, SLC16A2, LARP6, DRC3, EVC, KCMF1, CDK6, TWIST1, CCBE1, TBC1D1, PCDH1, KCNQ1, MAN2B1, MDM4, CDC73, KCNT2, CSH2, BMP4, RERE, COL23A1, CACHD1, LMTK2, CCNT2, DPYD, RIPK2, CXADR, TACR3, SLA, CLCF1, BTBD7, PBXIP1, RAI1, SPOCK3, ADCYAP1, SNTB1, PURB, FCHSD2, IMPACT, CPAP, CDK2AP1, NHERF1, STXBP5, LRFN3, PPP1R12B, SELENOP, BIN1, RAD23B, PCSK5, RTN1, LRP10, TRIM44, KDM5C, IGF2R, SEMA5A, SMS, ALG1, CBX4, TCF25, IGF1R, KIF13A, CHRNA5, PICALM, DHRS7, AGFG2, ATXN7, RFX5, PTPRM, PMP22, USP32, SEMA4C, SSU72, DZIP1, NRXN3, KCTD3, PAM, MFSD1, L3MBTL3, KCNE5, ZFPM2, UPF3A, DNAH1, ATP6V0C, CLIC4, ARPC1B, BCHE, MATN2, PSEN1, MAST4, POLR1F, PALM2AKAP2, SPHK1, PARD6B, GRIA4, SRPK1, RAB5A, FOSL1, DACH2, CNOT2, PAPPA, TMEM98, FOXP4, HAUS2, CELF2, UPK3B, PPHLN1, RAI14, LNPK, ANKRD29, TSPAN7, LRP1, KYNU, PUS7, BMPR1A, ENPP1, IGF2, SLC39A4, IRAG1, PRKCA, DAB2, RRAS, ECHDC1, REM2, STAB1, ZCCHC3, TDRD3, PPP2R5E, IBTK, NOL10, ANLN, DYNC1I1, CHSY1, WWP1, LRRC8C, GPR20, CCDC18, NEK6, ARHGAP31, TTC21B, ARHGAP18, ADGRA2, SKP2, PLPP3, DUSP22, PPM1G, ARPP21, ALG2, RPS17, LPAR3, PARVB, USP8, PSMG2, VEGFC, TMEM165, GAN, SOX13, KHDRBS3, NEDD8, SNN, MANEA, GABPB2, NFAT5, ST6GALNAC5, EVI2A, SVEP1, CDH3, POLA1, RDX, PTP4A1, TRIM34, ABCG2, TSLP, ZW10, FAABTP, TLE3, GPATCH2, SRP72, OLFML2A, ZBTB14, ANK2, PTBP3, EP400, PTPRD, WASF1, IGSF8, SEC24D, USP42, MAEL, STT3A, ORC3, PIAS2, PBX3, TRAF4, SPTLC1, SH3GLB1, TMOD3, DAPP1, RNF13, RAB9A, SLITRK4, PRKG1, ZDHHC24, ACSL4, CHST11, SLCO3A1, CAMK2D, CKAP4, FRMD4B, CDH5, TMEM33, IL2RG, RAB39B, TGFBI, CTSW, CAST, DYNLL1, SYNGR2, PPP1R3F, CD248, KPNB1, ALG3, CPSF6, KDM4C, GPR85, ST13, SPOP, CSNK1D, MBNL2, AMPD3, TMT1A, GABARAP, CAP2, MCM6, MRC1, RBFOX1, NUF2, PPP1R14C, NES, SLC35D1, SGTB, KCNC2, DLGAP1, MOB1A, NSDHL, GLG1, EDNRA, ARRDC3, GNE, PPIC, MEF2C, TCF20, HK1, MT2A, AQP5, DBNDD2, TRAM2, PDGFRB, PPP2R5A, OTUD7B, MME, KCNQ4, RASSF4, PLEKHA6, MRRF, BRAF, CCDC39, AK3, VPS13D, ST8SIA1, BMP5, TMEM14A, FMN1, KLC1, TRPS1, RARG, SOX9, SOCS3, PRPF4, IRS4, AK1, ATP7A, EZR, NHLRC2, CYFIP1, PTGIS, KMT5B, DNAJC13, POGLUT3, ACTB, NSG1, WDFY3, PROCR, NET1, LHFPL2, ZDHHC17, AKAP5, SOST, VWA5A, EIF4ENIF1, LIN28A, RGS4, CAPZA1, PTPRK, PPP1R12A, KIF21A, INTS2, PHF21A, CAPN6, ZMAT4, CBL, IFI30, SFSWAP, STK38, VPS41, NCOR1, TMEM41B, LAD1, AFF3, ELOVL5, ARPC3, SBSN, STX3, SURF6, TSPYL4, RIN3, CGNL1, EPHA7, TRAPPC3, INTS8, FZD8, KLF6, R3HDM1, PLIN2, ZNF148, MYO1D, PPP2R2D, TM9SF2, STX12, EXOSC4, EBF2, MAFB, PRRX2, NUP153, BPHL, TRPV2, MECR, CSRP1, RUFY3, HYAL1, SLC25A20, RRAGD, SLITRK6, GTF3C2, SCRN1, SNX19, BCL10, NDC1, MED15, FBXL7, SCAF11, SYNE1, CLDND2, MMP16, FHL1, CUL4B, EML1, ADAMTS20, ARG1, CASP7, PDGFD, PCDH7, HEXA, CACNA2D1, TENM4, PACSIN1, TXNDC5, GGTA1, ADAMTS9, KANK2, EIF3M, CDKN2D, SEMA6A, TMEM135, CSPP1, EHD2, ERC1, VAMP3, IL31RA, VPS4B, RTN4R, DYNLT1, GABRG1, EXOC4, POFUT3, HUWE1, SNRPD3, AEBP1, FZD1, TGM5, DERL2, CRIM1, MKNK1, KDR, ATP8B2, CDK2, ATP6V0D1, KIRREL3, TMEM47, TMED5, YIPF2, SLC38A2, DHX9, CLSTN2, SLC7A9, IGSF5, CAMTA2, ANKRD34A, GRN, AHCYL1, NSUN2, EGLN1, GLI3, BBC3, SLC2A1, SMC4, LCP1, CHST1, EIF2AK2, PGGT1B, YTHDF3, MED12L, MTHFD1L, SH3D19, COTL1, NCKAP1, MED28, SNX2, TBL1X, DOCK1, NDE1, RGMB, CFDP1, CRISPLD1, TUB, GTPBP3, HSDL2, TTC19, ARHGAP23, ITGA4, FRMD3, PRKX, KLF12, RPS6KA6, ALG14, HIP1, ANKRD44, STRN3, TMEM39A, CTTNBP2NL, DEGS1, HMGCLL1, DCHS1, LIMA1, MAPK8, ALDH2, ARPC5, CCDC12, SHISA5, SRRM1, CPLX2, TMEM45A, NR2F2, GPX3, WIPF1, RAB20, HSPB1, NAP1L5, TMEM39B, SETBP1, CD200, MYO1B, GPM6A, PRICKLE3, NEFL, SNAPIN, COLEC11, ANTXR2, NRIP1, ZHX3, GNAI1, SH3BGR, ITGAL, NUP98, NOTCH1, ARHGAP6, PUS7L, MEST, STAM2, MICAL1, ANGPTL1, PSMC2, HMGB2, CCNA2, ZBTB34, THADA, PCDHGC4, PDIA3, CCDC80, CLIC1, ZSWIM6, RACGAP1, ACVR2A, B4GALT6, B4GALT5, SLC4A1, NTF4, DSC2, SLC9A6, UBE2D1, THOC7, FRMD4A, MGP, TTC14, MTMR11, MAP3K7, CD47, EFNB2, BOC, TCF3, PLXNC1, SLC22A3, JAK2, LDLR, TES, SLITRK5, PKP3, SUMO1, EFNA3, PTGER4, KPTN, FBXW11, LRPAP1, CPXM1, HSPA5, LRP12, ZNF280B, NT5C, GSPT1, LRP8, CALB2, TCF12, YWHAB, MCOLN1, GPR62, ABHD3, E2F8, COLGALT2, CLGN, ADGRB3, ATF7IP2, BEX4, AFG2A, VIM, ADAM33, USP34, PTP4A2, MMP14, PLEKHB1, IFIT2, GPX7, LHFPL4, SNAI1, SUCLG2, ZDHHC14, RNF25, SH3BGRL3, PTK2, TMEM117, FLT1, MAP3K6, JARID2, MARK3, SIPA1L2, CBLB, HMGN3, EVL, ZBTB16, GRIK2, ITGB7, MATR3, PEG10, SOX18, SORCS3, FAH, MARK1, LYPLA2, ID1, GALNT4, SLC12A5, B3GLCT, PARD6G, OCIAD1, VCAN, USP25, GAR1, ITGB1, NAALAD2, PTPRA, GRIP1, NIN, CLASP1, SLC16A9, ADCY6, ACSL6, MYH10, KCNQ5, CHD9, SPIRE1, TM4SF1, PPP4R2, PLAGL2, RCN1, NIPA2, CREBBP, NBR1, APC, ZNF22, OLFML3, LOX, PRPS2, SYPL1, RTN4, HMBOX1, LHX6, NPTN, ELK3, ROR1, RORA, DAP, GLI2, NUFIP2, MCTP1, RHOQ, PPP2R5C, SSH2, PCP4L1, FOXJ3, PTPN6, MTA2, CA3, GDF10, MAP3K9, ARMC8, GBX2, TNFSF9, JAK1, ANP32E, SOX6, KLF7, ZRSR2, MXD4, ADCY7, VCPIP1, DDIT4L, TMEM60, JPH1, PDE3B, HELB, ASXL3, UXS1, CARM1, DEUP1, PRICKLE1, MLLT11, ZMYM4, BMPER, RHOF, HNRNPA3, IGFBP5, TECR, SLC2A13, FOXK2, RAPGEF6, FUS, CALR, MTSS1, ADAM12, METTL2A, ZDHHC9, ZDHHC21, PLAC1, GRP, PHLDB2, TRIM6, ADAM23, ADAMTS6, FBN2, FABP1, PAPOLA, RNF146, FADS3, ZNF445, SLC39A10, PDIA6, GMIP, EPHB4, XRCC4, THRA, ETNK1, GATA4, PRKACB, TBX18, RTTN, RAB27B, ANKRD50, KAT2B, TFDP2, MMGT1, EFNB3, PITPNB, NRG1, RGS8, ZFHX4, ITPR2, CAPZB, NKTR, GMEB1, CCDC82, NSD3, EMILIN3, NRP1, THSD1, MAN1A2, USP18, SEC11A, CTF1, PCDH19, ACOX1, FAM107A, TAF15, RBMX, WAC, MFAP2, MCM9, PDLIM5, UBE2D3, BAZ1A, AKAP4, EGR1, MED23, UNC45B, JAKMIP1, CRH, SLC38A1, BAZ1B, CDKL1, PTDSS1, KCNK6, ANXA4, PARP11, RPIA, ANKRD49, ALOX5AP, TM4SF5, SLC26A1, LUC7L2, DNAJB11, MAGEE1, TAF13, EPHA4, PEG3, CDH8, TEX261, CFHR1, LRRK1, TENT2, TNNT2, PROKR2, EGFL7, GNPTAB, SQLE, AGPAT4, CHST14, PHKA1, GGNBP2, ARHGAP29, WNT16, ABCD3, EMILIN2, PLEKHG1, SHROOM2, PRMT6, EFEMP1, KBTBD11, ADGRL2, TNRC6C, DPEP1, YPEL2, HYCC1, NIPBL, SMCHD1, CARMIL1, ADK, TMEM9B, SBF2, CSNK1A1, RSRC1, RCOR3, ACOXL, SET, DPYSL2, CLDN15, PTPN9, OGA, STMN2, TEAD1, PALS1, TCF7L2, LY96, TULP2, DNAJC10, HMG20A, ACADL, TAF1D, ATXN1, SREBF1, SPRED3, CABP5, BACE1, SATB2, MED1, FLOT2, SMPD3, BBX, SLC2A10, ANO1, PSME3, ACSL5, FCGR3A, SREBF2, CST9, ATG7, RB1, GLA, ID3, EML4, ELOVL1, TMEM108, POLK, MYD88, TLK2, FNBP1, PROP1, TSC22D4, SOCS5, TSN, STRBP, EPB41, FBXO28, OPRL1, PALLD, TCF21, PLAT, ARHGAP35, NXPH3, MOB3A, UBE2K, CDK17, KCNA5, ARID5B, NPC2, MAML2, SCAMP1, ARHGEF9, HOXA7, ICAM1, MRPL50, CYP26B1, P4HA2, EFHD2, IPO9, MBP, GNAS, TEX15, LMAN1, DGKH, FIGN, ABCA4, ETS2, GNB1, PAFAH1B2, RHBDF1, MIB1, NFIB, JADE2, CERT1, SH3BP1, DNAJC24, PPME1, KTN1, QTMAN, AACS, HSD3B2, MADCAM1, SLC12A9, COL1A2, COL1A1, CTNNA2, AGFG1, DNAJA2, STX6, BNIP3, SOD2, TCP1, ZNRF3, MAST2, MRC2, EML5, ANKRD17, CHD1, HOXA5, ISLR, RBFOX2, TUT7, S1PR3, HHEX, KPNA3, IL17RE, ANAPC1, SERPING1, SCN3A, WDFY1, CRYBA4, PCYOX1, KCNAB1, HSPA12B, ITGB3BP, SCFD2, RRBP1, UNC5B, CDK14, IGFBP4, CTNND1, CXCL13, IPMK, YPEL1, NISCH, RAB10, BCAR3, UGP2, TUT4, ATG10, GAB2, SEC62, FGD5, FGFR1OP2, ANK1, TGFBR1, KCTD10, SLC7A1, PPP3CA, LIMD2, GORASP2, RAB13, TNC, SPRR2F, PARP14, INTS6, CEACAM1, NBEAL1, ZC3H11A, CKAP5, UNC5C, LDLRAD3, ATE1, ZPBP, CPNE7, PDE4B, H1-0, TRPC1, LIG4, NRBP2, PKD2, SGCB, KCND3, PNMA2, MLLT10, GPR173, RARB, RMND5A, LRRC4C, ZFX, LMBRD1, ACTN4, PRKAB2, ZFP91, RFX7, NUDT7, COL16A1, GLTP, ANKRD13C, HS3ST3B1, KIF21B, NEUROD1, PLK2, EYA3, FBLIM1, MAP1A, ASAH2, PCM1, TCEAL8, TRIP11, NEO1, ACVR1, TNP1, NUCKS1, YIPF1, PRKCE, MOSPD1, TRO, KCNIP3, SUSD4, TAF9B, NFATC1, RND3, MFAP4, RAB11FIP2, HOXA9, SMG7, SNAPC3, KMT2E, DACT1, MACO1, FSTL1, LPCAT1, RAB8B, MASP1, SLC38A4, RTF1, LEPROT, UPK1B, SEPHS1, TMED9, FDFT1, SCT, RC3H1, MYL7, PER3, TMOD2, LAPTM4A, DKK2, RIMS1, LMAN2, ARL6IP1, WNT5B, PIP4P2, SYNCRIP, NT5C2, SELENOK, NOVA2, TNPO3, MACROH2A2, HGF, LYN, GCNT2, RHOJ, FMNL2, HOXD8, ADAMTS12, BRD4, PTGR3, THBS4, GALNT7, UBE2J2, ELP4, NOSTRIN, OGFRL1, CERKL, ERBB4, IMPA1, PAWR, TMLHE, PRKCI, FAM120C, FANCG, CHM, WDR33, GRIA3, FNDC3B, SCHIP1, HNRNPDL, SLC1A3, SHC1, EIF4G3, STAT1, VANGL2, MST1R, ZFR, HHIP, ATF2, EPN2, JAM3, EDN3, TWSG1, UBA7, LRCH1, FBN1, CAPN2, FRRS1, ARID4A, TNRC6B, TRIO, ATP6V0D2, YAF2, DDR2, NEDD4L, PCDHGC3, PEX10, ARAP2, ATRX, EDIL3, DDX3X, ISOC1, PIK3R3, CERS6, IL2RA, DAB1, CNN3, PIK3CG, HNRNPH2, EFNA2, GRID1, HIF3A, CCN1, CRTAP, APCDD1, TSPAN31, WLS, GPC6, HOXA2, LRFN5, ID4, TSPAN6, HERC5, PELI1, CPT1C, SLC31A1, PLSCR1, DUSP11, CAMSAP2, ALG12, EIF4E, BACH2, CERS5, HAPLN1, NCKAP1L, TMX1, DAD1, VPS33A, LAMP1, TINAG, ATF6, MACF1, PCBD1, PCDH20, CSF1R, DNAJC9, CBX5, PEX2, ERBIN, RALGPS2, SMAD3, LYPD2, SMARCD1, LAPTM4B, BICRA, OPHN1, GAS2L3, NFATC4, TGFB2, SASS6, MBOAT2, ATP6V1H, RNF170, PIGG, MSI2, ANK3, HDAC9, SATB1, PGAP3, PPM1L, BCAP31, CYSLTR1, ACKR3, BCL9L, CNN2, BAZ2B, SAAL1, CYP20A1, PELI2, MED25, TAOK1, ATP11C, GGPS1, CD81, TMEFF2, NUDT5, SRSF11, DYRK2, JPH3, PAFAH1B1, SHB, HUNK, COL3A1, ARHGAP45, DAPK1, MTPN, HSD3B1, SRGAP3, ZBTB12, CCNT1, NR6A1, UBP1, DNAJC1, CALD1, F13A1, CTSE, PTCH2, AMPH, TM9SF1, MEIS1, GATAD2A, PDZRN4, ATF7IP, BCL2L13, SPRY3, SERPINI1, SH3KBP1, COPA, DLST, SIX2, ACSS1, CHST8, FHOD1, ARHGAP10, CLMN, ARL8A, TNKS2, VCAM1, RALGAPA1, PRR14, ATOH8, FOXO1, GNG12, SIAH1, DNAJC11, NSG2, PPM1D, ABI2, ITM2A, NCOA2, CDK12, GNG4, HNRNPLL, TMCC3, NDEL1, PSPC1, MAP3K4, TRIM26, POU3F1, PIK3C2G, CELF1, KIF2A, ZHX1, THBS1, FOXD1, NR1D2, PTS, MC2R, BGN, POU4F1, SFMBT2, CTDSP1, TARS1, ESRRG, GRAMD2B, ZDHHC8, CFLAR, MYO5A, KRTCAP2, FLNB, AKAP13, TMEM64, SDF2L1, PPIL4, SGMS1, LGALS7, TSPAN5, FCHO2, UBE4B, STK17B, AHCTF1, LIN9, RABGAP1, ARSA, NUP214, IGF2BP1, LRRC51, TGS1, RLIM, S1PR2, GCLC, PHF6, FTH1, ST3GAL4, PMAIP1, SMG6, TMEM181, SNX10, SNAI2, LPCAT3, SKIC8, PRKD2, SLC35A3, SLIT3, SBNO1, CDC42SE1, BPNT2, CD38, ASIC1, MYSM1, PDE2A, HOXD3, LYSMD4, SGPP1, IRS1, ATP11B, ARHGEF5, ACER2, RPS6KA4, CCL11, SETD1B, GLCCI1, PBRM1, KRR1, NR4A2, SPECC1, SLC14A2, UHRF1, BOP1, VPS13A, CLDN5, SLC26A2, SLC25A24, PANK2, GPR135, KAT6A, GOLIM4, USP6NL, METTL4, SLC66A3, PDLIM1, GCNT1, MAN2A1, ICAM2, ELOC, SPRY2, CYP7B1, LNX2, NSUN4, ETV1, AGAP1, UBE2R2, CREB5, GATA5, CCDC40, PREB, PCDH9, FN1, NOD1, CST3, PSMD9, EPHA3, CLXN, DNM1L, HHAT, GLI1, SPTLC2, GAP43, ROBO1, SLC35F5, MAGI2, GPR153, RFX4, FERMT2, FOXP1, SEC24B, CDR2L, CS, TMCC1, TTC7A, NRF1, TRIM35, SRI, GBA1, MPDZ, BMP1, TMEM88, RC3H2, DIABLO, PLXNB2, HMGB1, F2R, PIP4K2B, LDB2, TOM1, SOX21, SLC4A7, IDH2, TMEM151A, NOS1AP, HDGFL3, SNX24, NHLH2, BIRC6, SP1, PXDN, MBTD1, PDE7A, PPP2CA, COL15A1, UHMK1, TECRL, EHHADH, MSL2, HCFC2, GNA13, CHIC2, PTEN, HMCN1, DCTN6, IMMP1L, BACH1, FHAD1, CAV1, CANX, IL18, TAB2, FBXO27, BRWD1, EPHB3, HAND2, UBE4A, DCAF5, EDNRB, DCTN4, AGRN, SKI, SEC63, MCC, TMTC3, AP1G1, MYC, LATS2, SS18, OPCML, CNPY2, PDCD6IP, TAL2, CCDC71, ATN1, MMD, PRUNE1, SEC22B, EIF3H, PITPNC1, BRD8, NCAM2, APLNR, PPP1R3B, POLR2A, SLC16A3, TJP1, SON, RAB2A, SYT11, NUCLEOLIN, SLC37A3, PON2, POSTN, SLC10A3, CSNK2A1, PLVAP, PRKCH, SEC24A, RASL11A, HACD3, FLNC, SDC1, IPO7, PDZD8, FNDC3A, KIF24, LAMTOR3, TBL1XR1, STAT6, CASK, GMDS, DCX, P4HB, MAPKAP1, ZKSCAN3, ATP6AP1, TMEM119, DDR1, CDC42BPA, MAPK11, UPF3B, STAG1, LAMC3, NONO, RAC1, PIP5K1B, ASIC4, HIF1A, TMBIM1, VASN, SERPINE1, FZD2, LTBP1, DDAH1, SRXN1, SCN1A, ASPH, DNM1, ADCY1, RANBP6, GPHN, ACKR5, TMEM68, NETO2, VTI1A, STK4, TSNAX, PLPP1, API5, UGDH, SLC24A3, TMED10, RCBTB2, GUSB, PTGS1, AGTPBP1, GXYLT1, PRAF2, WTAP, FBLN5, TBX5, ITSN1, STARD4, ERO1A, BID, NCBP2, ROBO2, RAB33B, OSBPL6, SNX14, LAMP2, TXNRD1, FREM1, TOR1AIP2, SH3RF2, CLDN16, MARK2, LARGE1, CAMLG, ANO4, TRAM1, FRY, IGF2BP3, CALCB, SLC50A1, RNF217, RBBP9, EIF4A2, COL5A2, MKLN1, DOCK10, TGFBR2, TEK, ANGPT1, DTX3L, SREK1, RBMS3, SPRED2, SESTD1, AMOTL1, ERCC5, CD34, HS6ST2, NRSN1, EPPK1, TWF1, KCNIP4, RBM39, COG4, NPR2, SSH1, FHIP2B, IL6ST, DERL1, PHF5A, KDM5B, HP, RPS6KA1, PRNP, SETD2, ABCC9, ACVR2B, TXNDC12, RGS19, INO80, RNF180, LRRC1, SLC39A11, SERPINH1, SNCA, ECE1, XBP1, E2F3, GPM6B, EMILIN1, EYA1, GPX1, ELF4, SLC30A6, GLB1, NRXN1, STRN, SLC30A7, HERC1, TMPO, STIM2, GATAD2B, LRIG2, MBNL3, TUG1, CTDSPL2, CEP41, C5AR1, NSUN6, AUTS2, JAM2, ZDHHC3, DPH6, TERF1, KLHL4, GSK3B, UBR1, FBLN2, EBPL, ZBTB20, NOTCH3, WFS1, NTNG2, STIM1, ACOT7, ARPC2, ZEB1, MPO, BANF1, ANTXR1, CDC40, RNF6, FLI1, PLEK, MAPK1, RAMP2, CTBS, DDOST, PFDN2, NBEA, PPP1R9A, LPAR6, CBX2, ITGB3, EXTL2, CAND2, MYADM, EIF4E3, BCORL1, DCPS, RBM14, HOXD10, CDK8, ELK4, PSMD14, PDE9A, FOXN3, BICD2, LINGO1, MEF2A, RASGRP3, LAMA2, CCND1, TDG, RASL11B, CASP8, LOXL2, TGFBRAP1, FRS2, KMT2A, ZDHHC13, DOP1A, TANC2, IGSF1, GPR63, TMED8, YWHAZ, PAX3, MID1, ARMCX2, LMOD3, DPAGT1, TRIM9, NCS1, PRICKLE2, MIA2, POU3F4, ADAMTS19, TIE1, SSR1, CCDC66, AP2B1, NID1, LARP4B, LASP1, AGA, SYT1, PHLDA3, ADAMTS5, NFKBIA, PRRX1, ARMCX3, TXLNB, NUAK2, APBB2, RAPH1, FGF13, SLC30A1, BEX3, ITGA5, ATG4A, PHKB, LPP, OTOP2, ARHGEF12, COLEC12, NNMT, SCD, ARMCX1, TRIB1, EMCN, NMI, PDE4DIP, IL1R1, MDM2, CPM, CUX1, GABBR1, TSPAN14, HS2ST1, CCN2, HSD17B12, EPS15L1, ADAM9, SCN5A, SIGMAR1, APLP1, ATR, ZCCHC12, UBE2L3, DROSHA, ASB4, ZBTB33, CCDC85B, SLC44A2, PHACTR1, CYS1, ABHD13, CERS4, GAS1, BRWD3, NR2F1, SLC29A3, C1QA, SYNJ1, LAPTM5, LIX1L, RABIF, RGS12, DHX30, HOMER2, CNTN4, SCAF8, RASA2, FGD4, SLC16A1, ADAR, NRK, RNF26, SLC39A6, PRRG3, TUBB6, SETD5, FZD4, FARP1, PDCD4, EIF4A1, OCIAD2, PDZRN3, PDHA1, EGFR, FZD6, EDA, SUMF1, POLR3C, PSME4, ALG8, TNPO1, SIAE, PRCP, TOX3, GRIN3A, ASH1L, THRAP3, B2M, RABGAP1L, NEFM, HS3ST3A1, ARL6IP5, CSF1, MALT1, ARHGDIB, DNAJC3, SH3RF1, ORMDL2, TMTC2, SLK, SRD5A3, TESMIN, SPC25, ATP8A1, STXBP6, UBE2G1, PLPP6, ARHGEF11, GFOD1, AEBP2, TOP1, TEF, GPD2, GIT2, NAV1, DIAPH3, ZNF260, EBF1, SFPQ, NEK7, RHOU, PLEKHG2, FOSL2, LNPEP, IGSF6, CSTF2T, RXRA, STK3, NEIL3, COL8A2, GALNT12, PRPF19, PON3, RBM27, TBC1D5, TAGLN2, RAP2C, TTLL4, ACTN3, CLEC7A, ZFHX3, TMEM128, DTL, ADGRF5, ZNF280D, USP47, PRKAG1, POLE, THOC2, PLCL2, TIA1, C1GALT1C1, CORO2B, CALCRL, TARDBP, TPP2, HOXD9, HDAC8, GARNL3, ALG5, NTRK2, ZMYND11, TACC1, DHRS4, FOXC1, ATRNL1, GANAB, BNC1, NEXN, ANKRD13A, TEX9, CREB3L1, USP46, SLC6A6, DNAJC7, IMPA2, SOX11, DKKL1, RAB34, TRAM1L1, PALM, TRIOBP, YBX1, TMEM41A, ENPP4, PARD3B, LFNG, HOXA1, SCX, UBE2I, ETS1, STAT3, SNCAIP, SLC8A3, PLP2, TCTA, ADSS1, CD93, CDCA2, CLSPN, TMEM130, SERPINB9, GATA6, RUNX1T1, SLC31A2, KCNJ16, TRIM36, TNKS, DPY19L3, PDE11A, ELAVL1, SLC18A2, ARL15, MTAP, DCLK3, RAB14, FIZ1, RAN, RBBP4, CD44, KHDRBS2, ZEB2, PHF8, ITSN2, NR2C1, ARID1B, FOXP2, DMXL2, NPY1R, CD276, CNIH2, SH3GL3, UBE2N, PANK3, WDR6, SEMA3D, VPS37A, SOCS7, FYCO1, FMOD, JPH2, PHIP, CDA, WASL, CRAMP1, ARAP3, CACNA1C, ADD1, EPC1, CASP3, SPINK2, SRSF5, FIS1, DICER1, FZD3, CTSZ, CLASP2, POLB, CLNS1A, TFPI, FMN2, RASGRP2, FUBP1, MANF, IFITM2, SYNPO, CYBRD1, ANKHD1, TEKT2, NID2, TFEC, SHE, GRB10, ANP32A, SMARCAD1, JAKMIP2, DUSP6, VCL, CTSB, TRIP4, RHOBTB3, NEGR1, SHISA4, GNAI2, DKK3, SV2A, ARHGEF2, TPP1, CORO1C, PF4, ZDHHC6, ERP44, ZNF25, EDARADD, SKAP2, ANKRD11, UBE3C, SRGAP2, KDM6A, MKX, CEPT1, DDC, SIRPA, CLCN6, TSHZ3, NLK, IRF2, GIMAP1, YES1, SRSF10, RGL1, NFE2L3, CCNL2, CAPRIN1, SCG3, AP4E1, ITM2B, FBLN1, GMPS, CLPX, SMAD1, HIPK2, GUCY1A1, DPYSL3, COL6A1, COL27A1, SLC43A3, DCAF6, CDC14A, MAPK6, PHF20, MAP4K5, RASAL1, FUT9, SUFU, RPL3, AGPS, TCN2, POT1, PPP1R13B, NPNT, ZDHHC2, PNN, NAA15, BICD1, CACNG7, XKR6, PLPBP, CITED2
